Paper: PMC12578151
Source: Rummagene, which extracts columns of genes from supplementary tables. Genes are given as human symbols even where the study used another organism, and not in the table's order.

Column: pone.0335410.s009.docx-0-C0_community
Genes (20): ABCA2, ADAMTS10, AGRN, AP1S3, AZU1, CLIP2, COL9A2, GOLGA8N, GRK2, KBTBD11, KIAA0930, LCAT, LRFN4, NDRG2, OSM, PLD4, PRMT7, RFLNB, SLC15A2, SOCS2

Column: pone.0335410.s009.docx-0-C1_community
Genes (20): AZU1, BIRC5, CDCA5, CDKN2A, CENPM, CEP55, CHTF18, E2F1, FOXM1, MYBL2, PKMYT1, POLQ, RAD54L, RECQL4, RNASE3, SAPCD2, SHCBP1, TIMELESS, WDR62, WDR90

Column: pone.0335410.s009.docx-0-C2_community
Genes (18): CKAP4, CLEC7A, CST3, CSTA, CTSS, FCER1G, ITGAM, LILRB3, LYZ, MNDA, NCF1, PTAFR, S100A11, S100A4, S100A6, SMARCD3, TYMP, TYROBP

Column: pone.0335410.s009.docx-0-C3_community
Genes (18): AMN, CASP6, CD38, CDCA7, EGFL7, FAM216A, MGLL, MGST1, MPO, MZB1, NPW, NUCB2, PRSS57, SLC2A5, STMN1, SYNGR1, TM7SF3, VSIG10

Column: pone.0335410.s009.docx-1-C4_community
Genes (18): AREG, CD99, CRIP2, EGFL7, FHL1, FSCN1, JUP, LUZP1, MPO, NPDC1, PDLIM1, PRSS57, SERPINB1, SMIM3, SPACA9, THBS3, TPPP3, TSC22D1

Column: pone.0335410.s009.docx-1-C5_community; pone.0335410.s010.docx-2-Naive_CD4_T-cells
Genes (19): APBA2, BCL11B, CAMK4, CCR7, CD27, CD3D, CD3E, CD3G, CD8B, IL7R, ITK, LEF1, LTB, MAL, NCOR2, NELL2, OXNAD1, TCF7, TRABD2A

Column: pone.0335410.s009.docx-1-C6_community; pone.0335410.s010.docx-0-Dendritic_cells
Genes (18): AREG, CEBPD, CLEC7A, CST3, EMP1, GPAT3, GPR183, HMOX1, IER3, LYZ, PHLDA1, PIK3R5, SAT1, SGK1, SPHK1, TBC1D8, TREM1, UPP1

Column: pone.0335410.s009.docx-1-C7_community; pone.0335410.s010.docx-0-GdT_cells
Genes (20): CCL4, CCL5, CST7, FGFBP2, GNLY, GZMA, GZMB, GZMH, GZMK, GZMM, IL2RB, IL32, KLRB1, KLRD1, KLRG1, MYOM2, NCR3, NKG7, PRF1, SAMD3

Column: pone.0335410.s009.docx-2-C8_community; pone.0335410.s010.docx-2-Non-classical_monocytes
Genes (20): AIF1, BCL2A1, C3AR1, CDKN1C, CEBPB, CTSS, FCER1G, FCGR3A, HMOX1, IFITM3, LILRA1, LILRB1, LILRB2, LST1, MARCKS, MS4A7, PILRA, RRAS, S100A11, SIGLEC10

Column: pone.0335410.s009.docx-2-C9_community
Genes (16): BANK1, CCR6, CD22, CD40, CD79A, CD79B, FCER2, HVCN1, MS4A1, P2RX5, PNOC, RAB30, RALGPS2, SNX22, SPIB, TNFRSF13C

Column: pone.0335410.s009.docx-2-C10_community
Genes (20): ABHD4, CDC20, CDK1, COCH, DEPDC1B, FARSA, GINS1, KIF20A, MGST1, MPO, MS4A3, NPW, OIP5, PRSS57, RAD54L, STMN1, TYMS, UBE2C, UHRF1, UNG

Column: pone.0335410.s009.docx-2-C11_community
Genes (18): ANKRD28, CSF1, CTNNBL1, DST, FTO, GDF11, H2BC21, HACD1, MIPEP, MS4A3, NLK, RAB33A, REXO5, SLC45A3, SOX4, STXBP5, TESPA1, TSC22D1

Column: pone.0335410.s009.docx-3-C12_community
Genes (20): AQP3, CCR6, CD2, CD3D, CD3E, CD3G, CD5, CD6, GATA3, IL32, IL7R, KLRB1, LTB, MAL, NCOR2, RORA, SPOCK2, SYNE2, TBC1D4, TRAT1

Column: pone.0335410.s009.docx-3-C13_community
Genes (20): BCL2L1, BLVRB, BNIP3L, BPGM, DCAF12, FECH, GLRX5, HAGH, HMBS, MIMS2, MPP1, NFIX, PRDX2, SLC25A37, SLC25A39, SNCA, STRADB, TENT5C, TRIM58, TSPAN5

Column: pone.0335410.s009.docx-3-C14_community
Genes (20): BLVRB, CA2, CCNA2, CCNB2, CDK1, CDKN3, CENPF, CPOX, DLGAP5, HMBS, HMMR, KIF4A, MKI67, NUSAP1, PLEKHH3, PRDX2, RRM2, TROAP, TUBG1, UBE2T

Column: pone.0335410.s009.docx-3-C15_community; pone.0335410.s010.docx-2-Plasmacytoid_dendritic_cells
Genes (18): C12orf75, DERL3, IRF4, KCTD5, LDLRAD4, MZB1, NUDT17, PLD4, PPP1R14B, SIDT1, SLC15A4, SPIB, TCF4, TPM2, TRAF4, UGCG, VEGFB, ZFAT

Column: pone.0335410.s009.docx-4-C16_community
Genes (14): BRCA2, CCNF, ERLIN1, FUT4, HNRNPLL, KDM5B, MFSD2A, NOCT, PAN3, PHF13, PKP4, SENP3, SPEF2, WDR91

Column: pone.0335410.s009.docx-4-C17_community
Genes (15): ARMCX4, BCL11B, CHD2, EEIG1, GOLGA8B, GPRIN3, ITK, L3MBTL1, PATJ, PIK3C2B, SMAD7, SYNE2, SYTL2, TVP23C, ZEB1

Column: pone.0335410.s009.docx-4-C18_community; pone.0335410.s010.docx-1-Plasma_cells
Genes (18): AQP3, CCR10, CD27, CD38, CHPF, DERL3, FKBP11, GMPPB, HSP90B1, ITM2C, MZB1, PNOC, PRDX4, SEC11C, SSR4, TXNDC15, TXNDC5, ZBP1

Column: pone.0335410.s009.docx-4-C19_community
Genes (17): ABHD15, ACSM3, BCL7A, CCDC191, CD22, CD72, CD79A, CD79B, CD9, CDC25B, CXCR4, MYO1C, MZB1, NEIL1, QRSL1, RUBCNL, SPIB

Column: pone.0335410.s009.docx-5-C16_community
Genes (20): ACRBP, CD68, CLU, DAB2, F13A1, FCER1G, FTL, GBP1, GBP5, GRAP2, HMOX1, IFITM3, MAP3K7CL, MS4A7, NR1H3, OAS1, PRDX1, PRKAR1B, RGS18, TPM1

Column: pone.0335410.s010.docx-0-Basophils
Genes (20): ABCA2, ADAMTS10, AGRN, AP1S3, AZU1, CLIP2, COL9A2, GOLGA8N, KBTBD11, KIAA0930, LCAT, LRFN4, NDRG2, OSM, PLD4, PRMT7, RFLNB, SLC15A2, SLC45A3, SOCS2

Column: pone.0335410.s010.docx-0-Erythroid_cells
Genes (20): ACSL6, BCL2L1, BLVRB, BPGM, CA2, CPOX, DCAF12, FECH, GLRX5, HAGH, HMBS, MIMS2, PRDX2, SLC25A37, SLC25A39, SLC2A1, SNCA, STRADB, TRIM58, TSPAN5

Column: pone.0335410.s010.docx-1-Neutrophils
Genes (18): CKAP4, CLEC7A, CST3, CTSS, DMXL2, FCER1G, ITGAM, LILRB3, LYZ, MNDA, MS4A6A, NCF1, PTAFR, S100A11, S100A6, SMARCD3, TYMP, TYROBP

Column: pone.0335410.s010.docx-1-Progenitor_cells
Genes (17): AMN, ANKRD28, CD99, CDCA7, EGFL7, FHL1, FSCN1, ITM2C, JUP, MPO, NPDC1, NPW, PDLIM1, PRSS57, SERPINB1, SPACA9, TSC22D1

Column: pone.0335410.s010.docx-1-T-regs
Genes (20): ASF1B, CDCA3, CDCA5, CENPM, CEP55, FOXM1, GINS1, KIF20A, MS4A3, MYBL2, PKMYT1, PLK1, RAD54L, RECQL4, RNASEH2A, SAPCD2, TK1, TYMS, UBE2C, UHRF1

Column: pone.0335410.s010.docx-2-Naive_B-cells
Genes (16): BANK1, CD22, CD40, CD79A, CD79B, FCER2, MS4A1, NEIL1, P2RX5, PNOC, RAB30, RALGPS2, RUBCNL, SNX22, SPIB, TNFRSF13C

Column: pone.0335410.s018.docx-0-Unnamed_0
Genes (26): AURKA, CASP3, CD163, CHUK, CSF2RB, CTSL, DNTTIP2, ELANE, FASLG, FLT1, FLT3, GNL2, HDAC4, HDAC7, HMOX1, HOXA9, JAK3, MRC1, PF4, PPIG, PRPF40A, SH3BP5, SORT1, TMED5, UBE3A, ZC3H15

Column: pone.0335410.s020.docx-0-Target_Receptors
Genes (12): CHD3, FBXW7, FOS, FOXC1, GATA2, JUN, MAP2K1, MCL1, MDM2, RELA, SOD2, TP53
